Source: Rummagene, which extracts columns of genes from supplementary tables. Genes are given as human symbols even where the study used another organism, and not in the table's order.

Genes (264): ACD, ACHE, ACVRL1, ALYREF, ANKRD17, ATAD5, ATF1, ATG7, ATM, ATR, ATRIP, ATRX, BARD1, BAZ1A, BCL6, BLM, BOD1L1, BRCA1, BRCA2, BRIP1, CACYBP, CCDC88A, CCNA2, CCNE1, CCNE2, CDAN1, CDC34, CDC45, CDC6, CDC7, CDK1, CDK2, CDK2AP1, CDK9, CDT1, CHAF1A, CHAF1B, CHEK1, CHEK2, CHTF18, CINP, CLSPN, CTC1, DACH1, DBF4, DBF4B, DDX11, DHX9, DNA2, DNAJA3, DNAJC2, DONSON, DSCC1, DTD1, DTL, DUT, E2F7, E2F8, E4F1, EGFR, EHMT2, EME1, EME2, EREG, ESCO1, ESCO2, ETAA1, EXO1, FAF1, FAM111A, FANCM, FBH1, FBXO5, FBXW7, FEN1, FGFR1, FYRD1, GEN1, GINS1, GINS2, GINS3, GINS4, GLI1, GLI2, GMNC, GMNN, GRWD1, GTPBP4, HELB, HMGA1, HRAS, HUS1, ID3, IGHMBP2, ING4, ING5, INO80, ISG15, JUN, KAT5, KAT7, KCTD13, KIN, LIG1, LIG3, LIG4, LRWD1, MAP2K4, MCM10, MCM2, MCM3, MCM4, MCM5, MCM6, MCM7, MCM8, MCM9, MCMBP, MCMDC2, MGME1, MMS22L, MRE11, MSH3, MSH6, MTBP, MUS81, NAP1L1, NASP, NBN, NCOA6, NFIA, NFIB, NFIC, NFIX, NPM2, NT5M, NUCKS1, NUGGC, NUP98, ORC1, ORC2, ORC3, ORC4, ORC5, ORC6, PCLAF, PCNA, PDS5A, PIF1, PNKP, POLA1, POLA2, POLB, POLD1, POLD2, POLD3, POLD4, POLE, POLE2, POLE3, POLE4, POLG, POLG2, POLH, POLI, POLK, POLL, POLN, POLQ, PPP2CA, PPP2R1A, PRIM1, PRIM2, PRIMPOL, PTMS, PURA, RAC1, RAD1, RAD17, RAD50, RAD51, RAD9A, RAD9B, RBBP4, RBBP6, RBBP7, RBBP8, RBM14, RBMS1, RECQL4, RECQL5, REPIN1, REV1, REV3L, RFC1, RFC2, RFC3, RFC4, RFC5, RFWD3, RHNO1, RMI1, RMI2, RNASEH2A, RPA1, RPA2, RPA3, RPA4, RPAIN, RRM1, RRM2, RRM2B, RTEL1, RTF2, S100A11, SAMHD1, SDE2, SET, SETMAR, SIN3A, SLBP, SLFN11, SLX4, SMARCA5, SMARCAL1, SMC1A, SMC3, SSBP1, SSRP1, STAG2, STN1, STOML2, SUPT16H, TBP, TEFM, TERF1, TERF2, THOC1, TIMELESS, TIPIN, TNFAIP1, TONSL, TOP1, TOP1MT, TOP3A, TOPBP1, TREX1, TSPYL2, TTF1, UCN, UPF1, USP37, WAPL, WDHD1, WDR18, WIZ, WRN, WRNIP1, ZBTB38, ZMPSTE24, ZNF365, ZNF830, ZPR1, ZRANB3
Column: mmc2.xlsx-Supplementary_Table_1-Gene_Name
Caption: of any of these genes or other origin licensing or firing genes (Figure 3A; **Table S1**)  Table S1. Expression fold change of replication-annotated genes, related to Figure 3Expression level of replication annotated genes (GO:0006260) and TBP and ISG15, averaged normalized counts and log2 of the fold change are shown

Genes (41): AR, ARNT, CEBPA, CREB1, CREM, DACH1, DMRT1, E2F1, ERG, ESR1, ESR2, FLI1, FOXP1, GATA1, HNF4A, KDM5B, MITF, MYC, MYCN, NR3C1, PHF8, POU5F1, PPARD, PPARG, RCOR3, REST, RUNX1, SALL4, SCLY, SMAD4, SOX17, SPI1, SRF, TCF4, TCF7, TFCP2L1, THRA, TP63, TRIM28, WT1, ZNF217
Column: mmc3.xlsx-Sheet1-CHEA
Caption: TRANSFAC, and found one transcription factor shared between all four databases, MYC (Figure S5D; **Table S2**)  Table S2. List of transcription factors binding TOP1 promoter, related to Figure 3List of transcription factors associated with TOP1 promoter binding. Databases: ENCODE, MotifMap, CHEA, and TRANSFAC

Genes (117): ARID3A, ATF1, ATF2, ATF3, BACH1, BCL3, BHLHE40, BRCA1, CBX3, CCNT2, CEBPB, CEBPD, CHD1, CHD2, CHD4, CHD7, CREB1, CTCF, CUX1, E2F4, E2F6, EBF1, EGR1, ELF1, ELK1, EP300, ETS1, EZH2, FOS, FOSL2, FOXA1, FOXA2, FOXM1, FOXP2, GABPA, GTF2B, GTF2F1, H2AZ1, HCFC1, HDAC1, HDAC2, HDAC6, HMGN3, HNF4G, HSF1, IRF1, IRF3, JUN, JUND, KAT2A, KDM1A, KDM4A, KDM5B, MAFF, MAFK, MAX, MAZ, MBD4, MTA3, MXI1, MYBL2, MYC, MYOG, NELFE, NFE2, NFIC, NFYA, NFYB, NR2F2, NRF1, NSD2, PAX5, PHF8, PML, POLR2A, POU2F2, RAD21, RBBP5, RCOR1, RELA, REST, RFX5, RUNX3, SAP30, SETDB1, SIN3A, SIRT6, SIX5, SMARCB1, SMC3, SP1, SP4, SPI1, STAT1, STAT3, STAT5A, TAF1, TAF7, TAL1, TBL1XR1, TBP, TCF12, TCF3, TCF7L2, TEAD4, UBTF, USF1, USF2, WRNIP1, YY1, ZBTB7A, ZC3H11A, ZKSCAN1, ZMIZ1, ZNF143, ZNF263, ZNF384
Column: mmc3.xlsx-Sheet1-ENCODE

Genes (15): ATF3, CREB1, ETS2, KLF12, MAFA, MYC, NFKB1, NR4A2, SOX10, SPI1, STAT4, STAT6, TEAD1, USF1, YY1
Column: mmc3.xlsx-Sheet1-MotifMap

Genes (24): ATF1, ATF3, ATF6, CEBPA, CEBPB, CYP26A1, FOXN1, FOXO4, GFI1, HLF, IRF1, IRF8, LEF1, MAX, MEIS1, MYC, MYCN, NRF1, POU3F2, SMAD3, SOX9, SRF, STAT2, TFDP1
Column: mmc3.xlsx-Sheet1-TRANSFAC

Paper: PMC9532845
